Paper: PMC7062187
Gene lists read by software from the paper's tables and supplementary files (Rummagene). Names were converted to human gene symbols, whatever the organism studied; row order is not kept.

Column: supp_RA119.009699_153385_3_supp_447748_q2tg8t.xlsx-OligoValues-genesOff; supp_RA119.009699_153385_3_supp_447748_q2tg8t.xlsx-SummaryTable-genesOff
Caption: Supporting Information
Genes (341): ABCC8 ABHD17A ACAD9 ACAT2 ACO2 ACSL1 ACTL6A ADAM10 ADCK2 ADH4 ADPRS AKR7A2 ALX3 AMD1 AOC1 AQP9 ARK2C ARL1 ASB9 ASPA ATF1 ATP1A2 ATP2B2 ATP4A ATP6V1F ATP8B2 B4GALT5 BAAT BAD BAG3 BCAT2 BCKDHA BCL11A BDH1 BDP1 BID BMP6 BMPR2 BRSK2 CAD CAND1 CARF CASP8AP2 CCN6 CCNL1 CD302 CD5L CDC14A CDC34 CDH16 CDK11A CEPT1 CHRNB2 CIB2 CLCNKA CLYBL CNOT4 CNTNAP1 CP CPN2 CPT1C CSNK1D CSNK1E CTNNB1 CTSC CYP1B1 CYP2J2 CYP4A22 CYP4F11 DACH1 DCT DDX19B DDX25 DNASE1L3 DNMT1 DPYSL2 DYNLL1 E2F5 EIF3A EIF3C EIF4A3 ELF4 ELOVL6 ENTPD4 ENTPD5 EPRS1 EREG ERF ETV5 EWSR1 EXT2 FADS2 FADS3 FBXO38 FBXW12 FBXW5 FGL2 FKBP11 FKBP4 FOLR2 FOSL2 FOXE3 FOXI1 FOXP1 FXYD4 G2E3 G6PC1 GABARAPL2 GABRG2 GBP2 GCK GJB6 GJC2 GLRX2 GLRX3 GLS2 GNAI2 GNPDA1 GOT1 GPR22 GPX2 GPX6 GRIN2B GSR GSTK1 GSTO1 GTF2B GUCY1A2 HAND1 HDAC5 HDAC9 HECTD2 HECW1 HGD HK2 HK3 HLA-DMA HLA-E HS3ST1 HS3ST5 HSD17B3 HSPA13 HTRA1 IL10RA INSM1 IRF9 ISL2 ITGB4 ITGB7 IYD JAG1 KCNC1 KCNC3 KCNE2 KCNIP2 KCNJ8 KCNK1 KCNK9 KCNQ2 KCNS1 KCTD7 KIF11 KIF16B KIF22 KIFC3 KLK5 KLRG1 KRT8 KSR2 LAMB3 LCK LCLAT1 LDHAL6B LGR6 LIPE LNX2 LOXL3 LRAT LYZL6 MAGED1 MAP2K4 MAPKAPK3 MARK4 MBD4 MCM3 MECR MEN1 MFNG MLX MRPL58 MYBL2 NDUFA6 NDUFA8 NDUFS1 NDUFS5 NEURL1 NF1 NFE2L1 NFIC NFKBIB NOX1 NPTXR NR5A1 NUDT9 NUP62 OGT P3H3 PAIP2 PALS1 PGLS PIK3R5 PINK1 PIP5K1A PLA2G12A PLAA PLK1 PNLIPRP1 POFUT1 POLR2J POMP PON1 PPARG PPP1CC PPP2R5A PRDM14 PRDM4 PRDX3 PRKAG3 PRKN PRPF19 PRSS8 PSMC4 PSMC5 PSMC6 PTCH1 PTGDS PTGIS PTPRU RAB33B RAB3B RAB3D RAC2 RAD51 RAG1 RAP2C RARA RASL12 RBBP9 RECQL4 REG3A RFPL4B RGS19 RHEB RIPK4 RNASE3 RND3 RNF113B RNF126 RNF208 RPL4 RPP14 RPS2 RPS6KL1 RRM2 RSF1 SALL1 SAP18 SAP30BP SDR9C7 SEC14L1 SFXN2 SH3GL2 SHMT1 SIN3A SKIL SLC12A4 SLC18A1 SLC22A3 SLC30A4 SLC31A1 SLC37A4 SLC6A20 SLC9A2 SMC4 SMURF1 SNW1 SP1 SPHK2 SPTBN1 SRM SRSF2 STK16 SUPT6H SYVN1 TAF7 TBK1 TBXT TCEA1 TCEAL1 TCF7L1 TFAP2D TG TGFBR2 TGFBRAP1 TLE4 TMF1 TMX2 TNF TNFRSF14 TNK1 TNK2 TOP1 TPM4 TREH TRIB3 TRIM11 TRIM21 TRIM27 TRIM39 TRIM6-TRIM34 TRIM60 TRPC3 TRPM8 TRPS1 TTBK1 UBA1 UBA7 UBE2E1 UBE2J2 UBE2L6 UBE2N UBE2S UBR5 UBTF UCK2 UGT2B4 VPS11 WEE1 XRCC6 YWHAZ ZSWIM2

Column: supp_RA119.009699_153385_3_supp_447748_q2tg8t.xlsx-OligoValues-genes; supp_RA119.009699_153385_3_supp_447748_q2tg8t.xlsx-SummaryTable-genes
Caption: Supporting Information
Genes (334): ABCC8 ACAD9 ACAT2 ACO2 ACSL1 ACTL6A ADAM10 ADCK2 ADH4 ADPRS AKR7A2 ALX3 AMD1 AQP9 ARK2C ARL1 ASB9 ASPA ATF1 ATP1A2 ATP2B2 ATP4A ATP6V1F ATP8B2 B4GALT5 BAAT BAD BAG3 BCAT2 BCKDHA BCL11A BDH1 BDP1 BID BMP6 BMPR2 BRSK2 CAD CAND1 CARF CASP8AP2 CCN6 CCNL1 CD302 CD5L CDC14A CDC34 CDH16 CDK11A CEPT1 CHRNB2 CIB2 CLCNKA CLYBL CNOT4 CNTNAP1 CP CPN2 CPT1C CSNK1D CSNK1E CTNNB1 CTSC CYP1B1 CYP2J2 CYP4A22 CYP4F11 DACH1 DCT DDX19B DDX25 DNASE1L3 DNMT1 DPYSL2 DYNLL1 E2F5 EIF3A EIF3C EIF4A3 ELF4 ELOVL6 ENTPD4 ENTPD5 EPRS1 EREG ERF ETV5 EWSR1 EXT2 FADS2 FADS3 FBXO38 FBXW12 FBXW5 FGL2 FKBP11 FKBP4 FOLR2 FOSL2 FOXE3 FOXI1 FOXP1 FXYD4 G2E3 G6PC1 GABARAPL2 GABRG2 GBP2 GCK GJB6 GJC2 GLRX2 GLRX3 GLS2 GNAI2 GNPDA1 GOT1 GPR22 GPX2 GPX6 GRIN2B GSR GSTK1 GSTO1 GTF2B GUCY1A2 HAND1 HDAC5 HDAC9 HECTD2 HECW1 HGD HK2 HK3 HLA-DMA HLA-E HS3ST1 HS3ST5 HSD17B3 HSPA13 HTRA1 IL10RA INSM1 IRF9 ISL2 ITGB4 ITGB7 IYD JAG1 KCNC1 KCNC3 KCNE2 KCNIP2 KCNJ8 KCNK1 KCNK9 KCNQ2 KCNS1 KCTD7 KIF11 KIF22 KIFC3 KLK5 KLRG1 KRT8 KSR2 LAMB3 LCK LCLAT1 LDHAL6B LGR6 LIPE LNX2 LOXL3 LRAT LYZL6 MAGED1 MAP2K4 MAPKAPK3 MARK4 MBD4 MCM3 MECR MEN1 MFNG MLX MRPL58 MYBL2 NDUFA6 NDUFA8 NDUFS1 NDUFS5 NEURL1 NF1 NFE2L1 NFIC NFKBIB NOX1 NPTXR NR5A1 NUDT9 NUP62 OGT P3H3 PAIP2 PALS1 PGLS PIK3R5 PINK1 PIP5K1A PLA2G12A PLAA PLK1 PNLIPRP1 POFUT1 POLR2J PON1 PPARG PPP1CC PPP2R5A PRDM14 PRDM4 PRDX3 PRKAG3 PRKN PRPF19 PRSS8 PSMC4 PSMC5 PSMC6 PTCH1 PTGDS PTGIS PTPRU RAB33B RAB3B RAB3D RAC2 RAD51 RAG1 RAP2C RARA RASL12 RBBP9 RECQL4 RFPL4B RGS19 RHEB RIPK4 RNASE3 RND3 RNF113B RNF126 RNF208 RPL4 RPP14 RPS2 RPS6KL1 RRM2 RSF1 SALL1 SAP18 SAP30BP SDR9C7 SEC14L1 SFXN2 SH3GL2 SHMT1 SIN3A SKIL SLC12A4 SLC18A1 SLC22A3 SLC30A4 SLC31A1 SLC37A4 SLC6A20 SLC9A2 SMC4 SMURF1 SNW1 SP1 SPHK2 SPTBN1 SRM SRSF2 STK16 SUPT6H SYVN1 TAF7 TBK1 TBXT TCEA1 TCEAL1 TCF7L1 TFAP2D TG TGFBR2 TGFBRAP1 TLE4 TMF1 TMX2 TNF TNFRSF14 TNK1 TNK2 TOP1 TPM4 TREH TRIB3 TRIM11 TRIM21 TRIM39 TRIM6-TRIM34 TRIM60 TRPC3 TRPM8 TRPS1 TTBK1 UBA1 UBA7 UBE2E1 UBE2J2 UBE2L6 UBE2N UBE2S UBR5 UBTF UGT2B4 VPS11 WEE1 XRCC6 YWHAZ ZSWIM2

Column: supp_RA119.009699_153385_3_supp_447746_q2tg89.xlsx-Table_S1_Mitophagy_Hits_Primary-genes
Caption: Supporting Information
Genes (314): ABCC8 ACAD9 ACAT2 ACO2 ACSL1 ACTL6A ADAM10 ADCK2 ADH4 AKR7A2 ALX3 AMD1 AQP9 ARK2C ARL1 ASPA ATF1 ATP1A2 ATP2B2 ATP4A ATP6V1F ATP8B2 B4GALT5 BAAT BAD BAG3 BCAT2 BCKDHA BCL11A BDP1 BMP6 BMPR2 BRSK2 CAD CAND1 CARF CASP8AP2 CCN6 CCNL1 CD302 CD5L CDC14A CDC34 CDH16 CDK11A CEPT1 CHRNB2 CIB2 CLCNKA CLYBL CNOT4 CNTNAP1 CP CPN2 CPT1C CSNK1D CSNK1E CTNNB1 CTSC CYP1B1 CYP2J2 CYP4A22 CYP4F11 DACH1 DCT DDX19B DDX25 DNASE1L3 DPYSL2 DYNLL1 E2F5 EIF3A EIF3C EIF4A3 ELF4 ELOVL6 ENTPD4 ENTPD5 EREG ERF ETV5 EWSR1 EXT2 FADS2 FADS3 FBXO38 FBXW12 FBXW5 FGL2 FKBP11 FKBP4 FOLR2 FOSL2 FOXE3 FOXI1 FOXP1 FXYD4 G2E3 G6PC1 GABARAPL2 GABRG2 GBP2 GCK GJB6 GLRX2 GLRX3 GLS2 GNAI2 GNPDA1 GPX2 GPX6 GRIN2B GSR GSTK1 GTF2B GUCY1A2 HAND1 HDAC5 HDAC9 HECTD2 HECW1 HGD HK3 HLA-DMA HLA-E HS3ST1 HS3ST5 HSPA13 HTRA1 IL10RA INSM1 IRF9 ISL2 ITGB4 ITGB7 IYD JAG1 KCNC1 KCNC3 KCNE2 KCNIP2 KCNJ8 KCNK1 KCNK9 KCNQ2 KCNS1 KCTD7 KIF11 KIF22 KIFC3 KLK5 KLRG1 KRT8 KSR2 LAMB3 LCK LCLAT1 LDHAL6B LGR6 LIPE LNX2 LOXL3 LRAT LYZL6 MAGED1 MAP2K4 MAPKAPK3 MBD4 MCM3 MECR MEN1 MFNG MLX MRPL58 MYBL2 NDUFA6 NDUFA8 NDUFS1 NDUFS5 NEURL1 NF1 NFE2L1 NFIC NFKBIB NOX1 NPTXR NR5A1 NUDT9 NUP62 OGT P3H3 PAIP2 PALS1 PGLS PIK3R5 PINK1 PIP5K1A PLA2G12A PLAA PLK1 PNLIPRP1 POFUT1 POLR2J PON1 PPARG PPP1CC PPP2R5A PRDM14 PRDM4 PRDX3 PRKAG3 PRKN PRPF19 PRSS8 PSMC4 PSMC5 PSMC6 PTCH1 PTGDS PTGIS PTPRU RAB33B RAB3B RAC2 RAD51 RAG1 RAP2C RARA RASL12 RBBP9 RECQL4 RFPL4B RGS19 RHEB RIPK4 RNASE3 RND3 RNF113B RNF126 RNF208 RPL4 RPP14 RPS2 RPS6KL1 RRM2 RSF1 SALL1 SAP18 SAP30BP SDR9C7 SEC14L1 SFXN2 SH3GL2 SHMT1 SIN3A SKIL SLC12A4 SLC18A1 SLC30A4 SLC31A1 SLC37A4 SLC6A20 SLC9A2 SMC4 SMURF1 SNW1 SP1 SRM SRSF2 STK16 SUPT6H SYVN1 TAF7 TBXT TCEA1 TCEAL1 TFAP2D TG TGFBR2 TGFBRAP1 TLE4 TMF1 TMX2 TNF TNFRSF14 TNK1 TNK2 TOP1 TPM4 TREH TRIB3 TRIM11 TRIM21 TRIM39 TRIM6-TRIM34 TRIM60 TRPC3 TRPM8 TRPS1 TTBK1 UBA1 UBA7 UBE2E1 UBE2J2 UBE2L6 UBE2N UBE2S UBR5 UBTF UGT2B4 VPS11 WEE1 XRCC6 ZSWIM2

Column: supp_RA119.009699_153385_3_supp_447749_q2tg8f.xlsx-Sheet1-Unnamed_0; supp_RA119.009699_153385_3_supp_447751_q2tg86.xlsx-Sheet1-Table_SX
Caption: Supporting Information
Genes (16): ATP2B2 CIB2 CP DPYSL2 GPX6 GSR GSTK1 HK2 PPARG SLC30A4 SLC31A1 TTBK1 UBE2E1 UBE2J2 UBE2L6 UBE2N

Column: supp_RA119.009699_153385_3_supp_447752_q2tg8l.xlsx-1-100-Gene_Symbol
Caption: Supporting Information
Genes (99): ABHD17A ACSL1 ADPRS ASB9 BCL11A BDH1 BID BMPR2 CCN6 CDC14A CP CPN2 CTSC DNMT1 DPYSL2 EIF3A ENTPD5 EPRS1 EREG ETV5 FADS3 FBXW5 FOLR2 GBP2 GCK GJC2 GNPDA1 GOT1 GPR22 GPX2 GRIN2B GSTK1 GSTO1 HDAC9 HECTD2 HK2 HLA-E HS3ST5 HSD17B3 INSM1 IRF9 KCNC3 KIF11 KLK5 LAMB3 LCK LDHAL6B LIPE LNX2 MARK4 MLX MRM1 MRPL58 MRPS30 NDUFA6 NF1 NFIC NFKBIB NPTXR NUDT9 PGAM5 PNLIPRP1 POLR2J POMP PON1 PPARG PPP2R5A PRDX3 PRSS8 PSMC5 PTPRU RAB3D RAC2 RAD51 RAP2C RARA RNASE3 RNF113B RNF208 RRM2 SAP18 SAP30BP SLC22A3 SMURF1 SNW1 SP1 SPHK2 SPTBN1 TAF7 TBK1 TCEA1 TCF7L1 TFAP2D TMF1 TRIB3 TRIM27 UBE2N UBR5 YWHAZ

Column: supp_RA119.009699_153385_3_supp_447752_q2tg8l.xlsx-101-200-Gene_Symbol
Caption: Supporting Information
Genes (100): ACAT2 ACO2 ACSS3 ADH4 AKR7A2 ALX3 AMD1 ARL1 ATF1 ATP2B2 B4GALT5 BAD BAG3 BCAT2 BCKDHA BDP1 BMP6 BRSK2 CAND1 CDC34 CHRNB2 CIB2 CNTNAP1 CYP1B1 CYP2J2 DCT DDX19A DNASE1L3 DYNLL1 ELF4 ERF FBXW12 FKBP4 FOSL2 G2E3 GABARAPL2 GDPD1 GLRX2 GSR GUCY1A2 HK3 HS3ST1 IL10RA KCNC1 KCNE2 KCNIP2 KCNS1 KIF22 KIFC3 KLRG1 KRT8 LOXL3 MAGED1 MECR MEN1 NFE2L1 NOX1 OGT PALS1 PIP5K1A PLA2G12A PLAA PLK1 PRDM14 PRDM4 PRPF19 PSMC6 PTGDS RAB33B RND3 RNF126 RPP14 RPS2 SALL1 SEC14L1 SHMT1 SLC31A1 SLC37A4 SLC6A20 SRM SUPT6H TBXT TGFBR2 TGFBRAP1 TLE4 TMX2 TNK2 TOP1 TPM4 TRIM11 TRIM21 TRPS1 TTBK1 UBA1 UBE2E1 UBE2J2 UBE2L6 UBE2S UBTF XRCC6

Column: supp_RA119.009699_153385_3_supp_447752_q2tg8l.xlsx-201-300-Gene_Symbol
Caption: Supporting Information
Genes (99): ABCC8 ACAD9 ACTL6A ADAM10 ADCK2 AQP9 ARK2C ATP6V1F ATP8B2 CAD CASP8AP2 CCNL1 CDH16 CDK11A CEPT1 CLCNKA CLYBL CNOT4 CSNK1D CSNK1E CTNNB1 DDX19B E2F5 EIF4A3 ELOVL6 ENTPD4 EWSR1 EXT2 FADS2 FBXO38 FKBP11 G6PC1 GLRX3 GNAI2 GPX6 GTF2B HAND1 HDAC5 HECW1 HLA-DMA HSPA13 HTRA1 ISL2 ITGB4 ITGB7 JAG1 KCNJ8 KCNK1 KCNK9 KCNQ2 KIF16B LCLAT1 LGR6 LYZL6 MAP2K4 MAPKAPK3 MBD4 MCM3 MFNG MYBL2 NDUFA8 NDUFS1 NDUFS5 NEURL1 NUP62 PAIP2 PGLS PIK3R5 POFUT1 PPP1CC PSMC4 PTCH1 RAB3B RBBP9 RECQL4 RFPL4B RGS19 RHEB RIPK4 RPL4 RSF1 SELENOI SFXN2 SIN3A SKIL SLC12A4 SLC30A4 SMC4 SRSF2 STK16 SYVN1 TCEAL1 TG TNF TNFRSF14 TNK1 TRIL VPS11 WEE1
